Paper: PMC4317498
Gene lists read by software from the paper's tables and supplementary files (Rummagene). Names were converted to human gene symbols, whatever the organism studied; row order is not kept.

Column: ncomms7063-s1.pdf-5-Unnamed_0
Caption: Supplementary InformationSupplementary Figures 1-6, Supplementary Tables 1-15, Supplementary Methods and Supplementary References
Genes (13): ADAMTS9, APOE, C3, C9, CETP, CFH, CFI, COL10A1, LIPC, RAD51B, SLC16A8, TGFBR1, VEGFA

Column: ncomms7063-s1.pdf-16-Unnamed_0
Caption: Supplementary InformationSupplementary Figures 1-6, Supplementary Tables 1-15, Supplementary Methods and Supplementary References
Genes (13): C2, CETP, ENDOV, F13A1, HSPA1L, IGSF10, MOSPD3, MYOM3, OR2AT4, PCYOX1L, POLR3E, SHOC1, ZNF700

Column: ncomms7063-s1.pdf-42-Unnamed_5
Caption: Supplementary InformationSupplementary Figures 1-6, Supplementary Tables 1-15, Supplementary Methods and Supplementary References
Genes (7): BAG6, CSNK2B, HSPA1B, HSPA1L, LY6G5C, NDUFA12, VEZT

Column: ncomms7063.pdf-1-Unnamed_6
Genes (15): CETP, FGD6, FUT3, GALNT17, ICAM3, MFF, NALCN, OR7G3, PCSK6, RASIP1, RHBDD1, SLC44A4, UROS, ZNF341, ZNF700
